Paper: PMC3511605
Gene lists read by software from the paper's tables and supplementary files (Rummagene). Names were converted to human gene symbols, whatever the organism studied; row order is not kept.

Column: NIHMS415407-supplement-10.xlsx-Table_S3-Unnamed_1
Genes (43): ATP6V1A BAK1 BAX BCL2 BIK CHCHD2 CHCHD3 CHCHD4 CISD1 COA3 EFHD1 FKBP8 FXN GM2A IFI6 IMMT LETM1 LRRC10 MACROD1 MCCD1 MCUR1 MFN1 MICU1 MPV17 NRF1 PARL PPID PSEN1 SLC25A16 SLC25A23 SLC25A24 SLC25A25 TACO1 TMEM143 TMEM186 TOMM20L TP53AIP1 UCP1 UCP2 UCP3 VDAC1 VDAC2 VDAC3

Column: NIHMS415407-supplement-8.xlsx-Table_S1-List_of_siRNA_used_in_screening_experiments
Genes (40): ATP6V1A BAK1 BAX BCL2 BIK CHCHD2 CHCHD3 CHCHD4 CISD1 COA3 EFHD1 FKBP8 FXN GM2A IFI6 IMMT LETM1 LRRC10 MACROD1 MCCD1 MCUR1 MFN1 MICU1 MPV17 NRF1 PARL PPID PSEN1 SLC25A16 TACO1 TMEM143 TMEM186 TOMM20L TP53AIP1 UCP1 UCP2 UCP3 VDAC1 VDAC2 VDAC3
